Source: Rummagene, which extracts columns of genes from supplementary tables. Genes are given as human symbols even where the study used another organism, and not in the table's order.

Genes (5): ACE2 ALPI CHGA GAPDH MUC2
Column: v1.xml-Table_1-Gene

Paper: PMC13745866
